Paper: PMC11075338
Gene lists read by software from the paper's tables and supplementary files (Rummagene). Names were converted to human gene symbols, whatever the organism studied; row order is not kept.

Column: 12885_2024_12326_MOESM5_ESM.docx-0-Antibody
Genes (5): S100A8 CD8A CD68 CD4 GSDMB
